Paper: PMC2766262
Source: Rummagene, which extracts columns of genes from supplementary tables. Genes are given as human symbols even where the study used another organism, and not in the table's order.

Column: v1.xml-Table_1-Member
Genes (17): HDAC10, HDAC2, HDAC7, SIRT6, HDAC11, SIRT1, HDAC8, SIRT2, SIRT7, HDAC4, SIRT3, SIRT5, HDAC3, HDAC9, HDAC6, HDAC1, SIRT4
